Paper: PMC3621035
Gene lists read by software from the paper's tables and supplementary files (Rummagene). Names were converted to human gene symbols, whatever the organism studied; row order is not kept.

Column: v1.xml-Table_1-Pathway_component
Genes (7): E2F1 EGR1 ERBB2 KRAS PTEN TGFB1 VEGFA
